Paper: PMC12176962
Gene lists read by software from the paper's tables and supplementary files (Rummagene). Names were converted to human gene symbols, whatever the organism studied; row order is not kept.

Column: 535_2025_2243_MOESM7_ESM.docx-0-Unnamed_0
Genes (8): RORC, TGFB1, TNF, COL1A1, IFNG, CLEC4E, GAPDH, TBX21
